Source: Rummagene, which extracts columns of genes from supplementary tables. Genes are given as human symbols even where the study used another organism, and not in the table's order.

Genes (86): ACSL1 ADGRG3 ADM ALOX5AP ANXA3 AQP9 ARG1 ATG2A B4GALT5 BASP1 BRI3 CAMP CDA CHST15 CMKLR2 CMTM2 CRISPLD2 DHRS9 FAR2 FCAR FCGR2A FCGR3B FOLR3 FRAT1 FRAT2 GCA H2AC19 H2BC21 H2BC5 H3-3A HAL HSPA1A HSPA6 IGF2R IL10RB IL18R1 IL1R2 ITPK1 KCNH6 LILRA5 LRG1 LST1 MBP MEGF9 MME MMP9 MSRB1 MSRB2 MT2A MTARC1 MTHFS NCF4 NFE2 NIBAN1 NUP214 ORM1 P2RY13 PADI4 RAB11FIP1 REPS2 RNASE6 RPSA RTN3 S100A11 S100A12 S100P SEC14L1 SERPINA1 SERPINB1 SIPA1L2 SIRPA SLC11A1 SLC16A3 SLC40A1 SORL1 STX11 TGM3 TNFSF13B TREM1 TXN UBB UBN1 USP10 VNN2 XPO6 ZNF738
Column: pone.0102837.s011.doc-0-TargetID
Caption: identified transcripts that were expressed with detection q-values <0.05 as follows: 106 were up-regulated (**Table S1**)  The list of human up-regulated genes of volunteers after pectin intake. (DOC)  Click here for additional data file

Genes (16): CCR7 CD36 CD69 CLC DDIT4 HBA1 HBA2 HBB IL7R KLF9 LEF1 MYC PIK3IP1 PRAG1 PRSS33 SESN1
Column: pone.0102837.s012.doc-0-TargetID
Caption: detection q-values <0.05 as follows: 106 were up-regulated (Table S1) and 17 were down-regulated (**Table S2**)  The list of human down-regulated genes of volunteers after pectin intake. (DOC)  Click here for additional data file

Genes (12): ATG3 CLIP4 EXOC7 GNB1 GUCY1A1 MID1 NRSN2 NUDT19 P4HA1 PRDX2 SCOC TMEM68
Column: pone.0102837.s013.doc-0-TargetID
Caption: vapor, which served as a negative control. The number and names of the genes (**Table S3**)  The list of down-regulated genes in intersection of the Venn diagram circles presented in Figure 5B . (DOC)  Click here for additional data file

Paper: PMC4102594
